Source: Rummagene, which extracts columns of genes from supplementary tables. Genes are given as human symbols even where the study used another organism, and not in the table's order.

Genes (17): NCSTN, USP7, BAP1, USP28, ADAM10, ADAM17, USP18, USP25, PROM1, PSEN1, APH1A, NOS2, PSEN2, PSENEN, POU5F1, SOX2, APH1B
Column: JCMM-28-e70203-s001.pdf-2-18srRNA

Genes (17): USP15, CYLD, USP2, USP8, USP1, FBXW7, USP5, NEDD4, UCHL1, USP11, BRCC3, USP4, USP9X, MDM2, MIB1, FBXW11, ITCH
Column: JCMM-28-e70203-s001.pdf-3-PSMD7

Genes (18): ARIH1, FBXW8, FBH1, NOTCH1, SMURF1, UBOX5, MIB2, BTRC, WWP2, RNF146, WWP1, PRKN, RBCK1, FBXL2, MYLIP, SMURF2, HECW2, BARD1
Column: JCMM-28-e70203-s001.pdf-4-NEDD4L

Genes (18): SMURF1, WWP1, RNF146, FBH1, BARD1, UBOX5, MYLIP, RBCK1, BTRC, HECW2, PRKN, MIB2, ARIH1, NEDD4L, FBXL2, WWP2, SMURF2, FBXW8
Column: JCMM-28-e70203-s001.pdf-5-Unnamed_0

Paper: PMC11550923
